Paper: PMC8864863
Gene lists read by software from the paper's tables and supplementary files (Rummagene). Names were converted to human gene symbols, whatever the organism studied; row order is not kept.

Column: NIHMS1747907-supplement-6.xlsx-Table_S5-Unnamed_2; NIHMS1747907-supplement-6.xlsx-Table_S5-Unnamed_3
Caption: × 10−14, which showed colocalization with a well-established T2D-associated variant (Figures 5F and 5G; **Table S5**)
Genes (12): RMC1, SLC30A8, KCNJ11, PTGFRN, CALR, FXYD2, NPC1, HSD17B12, FAM234A, PLEKHA1, WFS1, TSPAN8

Column: NIHMS1747907-supplement-5.xlsx-Table_S4-Unnamed_2
Caption: associated with the expression of 53 genes that significantly colocalized with T2D GWAS loci (**Table S4**)
Genes (42): IGF2BP2, CPLX1, RGS17, RNF6, PTGFRN, NPC1, SLC12A8, ADCY5, UBE2E2, FAM234A, MTNR1B, PLEKHA1, LTBP3, HMBS, ZNHIT3, LRP12, CD101, KL, SLC7A7, ABO, USP36, ACSL1, DGKB, ABCC9, HAUS6, PCBD1, CDK8, HSD17B12, ARPIN-AP3S2, AP3S2, FXYD2, GPSM1, ACTR10, CAMK1D, STARD10, KLHL42, C2CD4B, CCND2, BDH2, SAXO1, ST6GAL1, CEP68

Column: NIHMS1747907-supplement-5.xlsx-Table_S4-Unnamed_3
Caption: associated with the expression of 53 genes that significantly colocalized with T2D GWAS loci (**Table S4**)
Genes (43): ST6GAL1, DGKB, HMBS, ACSL1, FXYD2, NPC1, ZNHIT3, FAM234A, ABO, KL, CDK8, LRP12, GPSM1, CD101, CPLX1, KLHL42, HAUS6, MTNR1B, ABCC9, SLC12A8, ACTR10, PCBD1, CAMK1D, RGS17, AP3S2, ARPIN-AP3S2, HSD17B12, SAXO1, BDH2, RNF6, SLC7A7, PTGFRN, CCND2, LTBP3, USP36, C2CD4B, UBE2E2, PLEKHA1, TBCE, ADCY5, IGF2BP2, CEP68, STARD10
